Paper: PMC10577904
Gene lists read by software from the paper's tables and supplementary files (Rummagene). Names were converted to human gene symbols, whatever the organism studied; row order is not kept.

Column: 13073_2023_1241_MOESM1_ESM.xlsx-Table_S4-biomarkers-Table_S4_MPAL_subtype_blast_biomarker_genes_The_table_list_the_gene_after_each_filtering_step_described_in_Additional_File_2_Fig_S1
Caption: five were categorized as T/My MPAL. The mean age for the study population was **1**  Additional file 1: Table S1. Detailed patient characteristics for pediatric MPAL samples analyzed in our study. For each MPAL sample analyzed, the sample ID, data source, diagnosis subtype, initial WBC (white blood cell count), PB (peripheral blood) blast percentage, BM (bone marrow) blast percentage, timepoint, induction regimen, EOI (end of induction) MRD (minimal residual disease) status, BM blast percentage at EOI, post induction therapy course, whether the patient relapsed or had refractory disease, whether the patient was alive or deceased at last f/u (follow up), and the time to death or last follow up (in days). Table S2. Flow cytometry characteristics of MPAL samples. The information includes the sample ID, diagnosis subtype, whether multiple blast populations were found, whether there was ETP-ALL or near ETP-ALL features, a description of the peripheral blood flow analysis, a description of the bone marrow flow analysis, the bone marrow blast percentage by morphology, the distribution of immune cells in bone marrow based on flow, and the percentage of immune cell subsets in the single-cell dataset (percentage of entire sample). Table S3. Stemness signature that was used for stem cell enrichment analysis. The stem cell enriched signature of 189 genes associated with high expression in stem cells across multiple tissue and disease types was obtained from Palmer et al. [34] study. Table S4. MPAL subtype blast biomarker genes. The table list the gene after each filtering step described in Additional file 2: Fig. S1. Table S5. Sample information for bulk RNA-seq TARGET samples. The sample ID, acute leukemia subtype, vital status, overall survival, and event-free survival for each sample were retrieved from the TARGET web portal (https://www.cancer.gov/ccg/research/genome-sequencing/target). Table S6. Top 40 differentially expressed genes (DEGs) between blast populations within T/My sample M2 and B/My sample M3. The top differentially expressed genes between blast subpopulations in B/My sample M3 (M3-My and M3-B) and in T/My sample M2 (M2-My and M2-T). DEGs analysis was performed for sample M3, comparing sample M3’s cells in clusters 0 versus 4, and for sample M2, comparing sample M2’s cells in clusters 4 and 7 versus 5. Please refer to Additional file 2: Fig. S2 for cluster information. Genes with adjusted p-value<0.05 and avg. log2FC>0.25 were considered significantly differently expressed, and the top 40 over-expressed genes were identified based on the highest avg. log2FC. Table S7. Significantly overexpressed genes in MPAL subtype blasts compared to healthy cells. The overexpressed genes were selected based on fold change (avg. log2FC > 0.25) and multiple test corrected p-value (Bonferroni correction, adjusted p-value<0.05). Table S8. Commonly overexpressed genes between MPAL subtypes. A) The significantly overexpressed genes (n=146, avg. log2FC > 0.25,  [...]
Genes (1782): AAK1, ABCA9, ABCC1, ABHD17B, ABHD17C, ABHD2, ABI1, ABRACL, ACAP2, ACBD3, ACSF3, ACSL1, ACSL4, ACTG1, ACTN1, ACTN4, ACTR2, ACTR3, ACY3, ADAM10, ADAM17, ADD1, ADGRE2, ADGRE5, ADIPOR2, ADNP, ADRB2, ADRM1, ADSS2, AFF1, AFF3, AFF4, AFTPH, AGFG1, AGO2, AGPAT5, AGTPBP1, AHCTF1, AHI1, AHR, AHSA1, AIF1, AKAP12, AKAP13, AKAP8L, AKAP9, AKIRIN1, AKR1C3, AKT1, AKT3, ALCAM, ALDOA, ALOX5AP, ALYREF, AMBRA1, AMD1, ANAPC5, ANGPT1, ANKHD1, ANKRD11, ANKRD12, ANKRD17, ANKRD28, ANKRD33B, ANKRD36, ANP32A, ANPEP, ANTXR2, AP1B1, AP2A2, AP3B1, APBB1IP, APBB2, APEX1, APPL1, ARAP2, ARB2A, AREG, ARFGEF1, ARFGEF2, ARGLU1, ARHGAP10, ARHGAP26, ARHGAP5, ARHGAP9, ARHGEF18, ARHGEF2, ARHGEF3, ARHGEF7, ARID1A, ARID1B, ARID2, ARID4A, ARID4B, ARID5A, ARID5B, ARIH1, ARL2, ARL3, ARL8A, ARMC8, ARMCX3, ARMH1, ARPC3, ARPC4, ARPC4-TTLL3, ARPC5, ARPC5L, ARRB1, ASAP1, ASH1L, ASXL1, ATAD2, ATAD2B, ATF3, ATF4, ATF6, ATF7IP, ATG101, ATG16L2, ATM, ATP11A, ATP11B, ATP1B1, ATP1B3, ATP2A3, ATP2B1, ATP2B4, ATP2C1, ATP5F1B, ATP5MJ, ATP5MK, ATP5PF, ATP5PO, ATP6V0A2, ATP8B4, ATP9B, ATXN2, ATXN7, ATXN7L3B, AUH, AUTS2, B4GALT1, BAALC, BAHCC1, BANK1, BARD1, BAZ2B, BBX, BCAP31, BCAS4, BCL11A, BCL11B, BCL2, BCL6, BCL7A, BCLAF1, BCR, BEX4, BID, BIN2, BIRC6, BLK, BLNK, BMP2, BMP2K, BMP3, BOD1L1, BORCS7, BPTF, BRAF, BRD1, BRD4, BRD7, BRI3, BRWD1, BTAF1, BTBD9, BTF3L4, BTG1, BTG2, BZW1, C12orf75, C1QBP, C21orf91, CAB39, CABIN1, CACNA1A, CACNA2D4, CACYBP, CALCOCO2, CALD1, CALM1, CALM2, CALR, CAMK1D, CAMK2D, CANX, CAPG, CAPRIN1, CARD19, CARHSP1, CASP2, CASP3, CAST, CBFA2T3, CBLB, CBX4, CBX5, CCDC47, CCDC50, CCDC6, CCDC71L, CCDC88A, CCDC91, CCN2, CCNA1, CCNB1IP1, CCND3, CCNH, CCNL1, CCNY, CCPG1, CCT3, CCT6A, CCT8, CD109, CD164, CD19, CD22, CD24, CD244, CD2AP, CD300A, CD34, CD38, CD46, CD47, CD58, CD69, CD7, CD72, CD79A, CD79B, CD81, CD82, CD9, CD96, CDA, CDC14A, CDC40, CDC42, CDC42EP3, CDC42EP4, CDC42SE2, CDK14, CDK2AP1, CDK6, CDKAL1, CDKN1A, CDKN1C, CDKN2C, CDKN2D, CDKN3, CDV3, CDYL, CDYL2, CEACAM6, CEBPA, CELF2, CEMIP2, CENPF, CENPM, CENPN, CENPU, CEP170, CEP20, CEP350, CEP70, CERS2, CERS6, CERT1, CGAS, CHD1, CHD2, CHD4, CHD6, CHD7, CHD9, CHKA, CHMP4A, CHPT1, CHST11, CHST12, CHST15, CHSY1, CIAO2A, CIAO2B, CIITA, CIRSR, CITED2, CKAP5, CKLF, CKS1B, CKS2, CLASP1, CLEC12A, CLEC14A, CLEC16A, CLEC2B, CLIC1, CLINT1, CLIP2, CLMB, CLN8, CLPTM1L, CLSPN, CLSTN2, CMSS1, CNN3, CNOT2, CNOT4, CNOT6L, CNST, CNTRL, COL23A1, COL24A1, COMMD10, COMMD7, COMT, COP1, CORO1A, CORO1B, CORO1C, COX19, CPEB3, CPM, CPNE3, CPPED1, CPT1A, CRAMP1, CREB1, CREB3L2, CREB5, CREBBP, CREBRF, CRIM1, CROCC, CRYBG1, CSGALNACT1, CSGALNACT2, CSNK1D, CSNK1E, CSNK1G2, CSNK2A2, CSRP2, CTBP1, CTBP2, CTDP1, CTNNA1, CTR9, CTSA, CTSD, CTSW, CUL3, CUX1, CXCR4, CXXC5, CYB5A, CYBB, CYFIP1, CYGB, CYRIA, CYRIB, CYTH3, DAAM1, DAGLB, DAPK1, DARS1, DBI, DCAF7, DCTPP1, DDAH2, DDHD1, DDIT3, DDIT4, DDOST, DDT, DDX17, DDX21, DDX3X, DDX3Y, DDX5, DEK, DENND10, DENND11, DENND1B, DENND4C, DENND5A, DENND6B, DEPTOR, DFFB, DGKD, DHRS3, DHX36, DHX9, DIAPH1, DICER1, DISC1, DNAJA1, DNAJB6, DNAJC21, DNM1L, DNMBP, DNMT3A, DNTT, DOCK2, DOCK5, DOCK8, DPYD, DSTN, DTYMK, DUT, DYNLL1, DYNLT1, DYRK1A, EBF1, ECHS1, ECI1, ECI2, ECM1, EDEM1, EEF1B2, EEF2, EFNB2, EGFL7, EGR1, EGR3, EHMT1, EIF1, EIF1AX, EIF2AK3, EIF2AK4, EIF3B, EIF3C, EIF3CL, EIF3D, EIF3E, EIF3I, EIF3M, EIF4A1, EIF4G3, EIF4H, EIF5, ELF1, ELF2, ELL2, ELMO1, ELOA, EMB, EMID1, EMP1, ENG, ENSA, ENTPD4, EPB41L2, EPC2, EPRS1, EPS15, EPS15L1, EPS8, ERBIN, ERC1, ERCC1, ERG, ERLIN1, ERO1B, ESD, ESYT2, ETF1, ETS2, ETV5, ETV6, EVI5, EXOC4, EXOSC5, EXOSC6, EZH2, EZR, FABP5, FAF1, FAIM, FAM133B, FAM13B, FAM168A, FAM204A, FAM241A, FAM3C, FAM53C, FAM89B, FAR1, FARSA, FBRSL1, FBXL20, FBXO11, FBXO33, FBXW11, FBXW7, FCHSD2, FDFT1, FERMT3, FES, FGFR1, FGFR1OP2, FHL1, FHL3, FKBP3, FKBP4, FKBP5, FLT3, FNBP1L, FNDC3A, FNDC3B, FNIP1, FOSL2, FOXJ3, FOXK2, FOXN3, FOXO1, FOXO3, FRAT2, FRMD4A, FRMD4B, FRY, FTO, FUS, FXR1, FYN, G3BP1, G6PD, GAB1, GAB2, GABPB1, GADD45B, GADD45G, GALNT1, GALNT14, GALNT2, GALNT7, GALNTL6, GAMT, GAPVD1, GARS1, GAS7, GATA2, GATAD2B, GBF1, GBP4, GCA, GCNT1, GET3, GFI1B, GIGYF2, GIT2, GLG1, GLIPR1, GLRX, GLS, GLUL, GLYR1, GMFG, GMNN, GNA12, GNA15, GNAI1, GNAI2, GNAI3, GNAQ, GNAS, GNB1, GNB4, GNG11, GNG7, GNPTAB, GOLGA4, GOLGB1, GOLIM4, GOLM2, GOLPH3, GON4L, GOPC, GPATCH8, GPI, GPM6B, GPN3, GPR132, GPR174, GPX1, GRAMD4, GREM1, GRK5, GSE1, GSK3B, GSN, GSTM2, GSTP1, GTF2I, GTSF1, GUCY1A1, GXYLT2, H1-0, H1-10, H1-2, H1-3, H1-4, H1-5, H2AC11, H2AC18, H2AC19, H2AC20, H2AC6, H2AJ, H2AX, H2AZ1, H2AZ2, H2BC12, H2BC15, H2BC21, H2BC4, H3-3A, H3-3B, H3C4, H4C3, HACD1, HADHA, HAPSTR1, HARS1, HBEGF, HCK, HDAC1, HDAC9, HDDC2, HDGF, HECA, HECTD4, HELZ, HENMT1, HERC1, HEXD, HEXIM1, HHEX, HINT1, HIPK2, HIPK3, HLA-DPA1, HLA-DPB1, HLA-DRA, HLA-DRB5, HM13, HMGA1, HMGB1, HMGB2, HNRNPA3, HNRNPAB, HNRNPC, HNRNPD, HNRNPF, HNRNPH3, HNRNPM, HNRNPR, HOPX, HP1BP3, HPGD, HPGDS, HPS4, HPSE2, HS6ST2, HSD17B11, HSD17B4, HSH2D, HSP90AA1, HSP90AB1, HSPA1A, HSPB1, HSPD1, HSPE1, HSPH1, HTRA3, HTT, IARS1, ICAM3, ICOSLG, ID2, IDI1, IER2, IER5, IER5L, IFI16, IFRD1, IGF2BP2, IGF2BP3, IGF2R, IGFBP7, IGLL1, IKZF1, IKZF2, IL18, IL2RG, IL3RA, IL6ST, IL9R, IMPA2, IMPDH2, INAFM2, ING1, INKA1, INO80, INO80C, INPP5A, INPP5B, INPP5D, INSR, INTS6, IP6K1, IPO7, IQGAP1, IQGAP2, IRAG2, IRAK3, IRF2BP2, IRS2, IRX1, IRX2, ISG20, ITCH, ITFG1, ITGA4, ITGA6, ITM2A, ITPR2, ITPRID2, IVD, JARID2, JDP2, JMJD1C, JMJD6, JOSD1, JPT1, JUND, JUP, KANSL1, KAT6A, KAT6B, KATNAL1, KCMF1, KCNAB2, KCNK12, KCNN4, KCNQ5, KCTD9, KDM1A, KDM2A, KDM4B, KDM5A, KDM5B, KDM6A, KEAP1, KHDRBS2, KIF13B, KIF5B, KIT, KLF12, KLF13, KLF16, KLF2, KLF3, KLF6, KLF7, KLHL13, KLHL2, KLHL24, KLHL5, KMT2A, KMT2C, KMT2E, KMT5A, KPNA4, KRAS, KRR1, KRT1, KRT10, KTN1, KYNU, LAMP2, LAPTM4A, LAPTM5, LARGE1, LARP1, LARP4, LARP4B, LARS1, LAT2, LATS2, LBR, LCN6, LCN8, LCOR, LCORL, LDLRAD4, LGALS1, LHFPL6, LIMS1, LLPH, LMBR1, LMO2, LMO4, LOC102724594, LPAR6, LPGAT1, LPIN1, LRIG1, LRP12, LRRC28, LRRC8C, LRRFIP1, LRRFIP2, LRRK1, LSM4, LSM7, LSP1, LTA4H, LTC4S, LUC7L2, LUC7L3, LUZP1, LYL1, LYPLA1, LYRM4, MACF1, MACO1, MACROH2A1, MAD2L2, MALT1, MAML2, MAML3, MAN1A1, MAP1LC3B, MAP2K1, MAP2K2, MAP3K2, MAP3K20, MAP3K3, MAP4, MAP4K3, MAP4K4, MAPK1, MAPK14, MAPK8, MAPRE2, MARCHF5, MARCHF6, MARCHF7, MARK3, MARK4, MARS1, MAT2A, MATR3, MAX, MAZ, MBD2, MBOAT1, MBOAT7, MCTP1, MCTP2, MCUB, MDM2, MDM4, MECOM, MED10, MED12L, MED13, MED13L, MED30, MEF2A, MEF2C, MEF2D, MEGF9, MEST, MEX3B, MEX3C, MFSD1, MGAT5, MGLL, MGMT, MGST1, MIA3, MICOS10, MICOS13, MIDN, MIS18BP1, MKI67, MKLN1, MKNK2, MLEC, MLXIP, MNAT1, MNDA, MOB1A, MOB3A, MOB3B, MOSPD2, MPG, MPPED2, MPRIP, MRPL12, MRPL18, MRPL20, MRPL51, MRPL57, MRPS6, MRTFA, MSH6, MSI2, MSL2, MSN, MSRA, MSRB1, MT-ATP6, MT-CO1, MT-CO3, MT-CYB, MT-ND1, MT-ND4, MT2A, MTMR10, MTPN, MTSS1, MTUS2, MXD1, MXRA7, MYB, MYBL2, MYC, MYCBP2, MYCN, MYH9, MYL12B, MYL6B, MYLIP, MYO18B, MYO9B, MYRIP, MZB1, N4BP1, NAA10, NACA, NAGK, NANS, NAP1L1, NAP1L4, NARS1, NASP, NAV1, NBAS, NBDY, NBN, NBPF10, NCBP2AS2, NCF4, NCOA1, NCOA2, NCOA3, NCOA4, NCOA7, NCOR1, NDRG1, NDST3, NDUFB8, NDUFC2, NDUFS4, NEDD9, NEGR1, NEIL1, NF1, NFAT5, NFATC3, NFE2, NFIL3, NGLY1, NHERF2, NIBAN1, NIFK, NIN, NIPBL, NKAP, NME1, NME1-NME2, NOL7, NOP56, NPC1, NPM1, NPTN, NPY, NR3C1, NR4A1, NR4A2, NR4A3, NRDC, NREP, NRIP1, NRM, NRP1, NSA2, NSMCE1, NT5C2, NTAN1, NTHL1, NUCB2, NUCKS1, NUCLEOLIN, NUDC, NUDT1, NUDT4, NUDT5, NUFIP2, NUMB, NUP153, NUP88, NUP98, NUSAP1, NYNRIN, ODC1, OFD1, OGFRL1, OGT, ORAI1, ORAI2, ORC6, ORMDL1, OSBP, OSBPL8, OSBPL9, OSER1, OSGIN2, OTUD1, OTULIN, P2RX5, P4HA1, PA2G4, PABPN1, PACSIN2, PADI4, PAFAH1B1, PAG1, PAICS, PAIP2, PALM2AKAP2, PAN3, PARD3, PARK7, PARP1, PARP14, PARP4, PARP8, PAX5, PBRM1, PBX3, PCDH9, PCLAF, PCM1, PCMT1, PCMTD1, PCNA, PCNX1, PCNX4, PDAP1, PDCD6IP, PDE3B, PDE4B, PDE4D, PDE7A, PDE8A, PDGFRB, PDIA6, PDLIM1, PDS5A, PDZD8, PEAK1, PEBP1, PECAM1, PELI2, PFKP, PGD, PGK1, PHB1, PHC2, PHF14, PHF19, PHF20, PHF21A, PHF3, PHIP, PHKB, PHLPP1, PI4KA, PIAS1, PIAS2, PICALM, PID1, PIK3AP1, PIK3C2A, PIK3CA, PIK3R1, PIKFYVE, PIM3, PJA2, PKD2, PKN2, PLAC8, PLAGL1, PLCB1, PLCG2, PLCL2, PLEKHA5, PLEKHO1, PLIN2, PLIN3, PLK2, PLP2, PLXNC1, PM20D2, PMAIP1, PMF1, PNISR, PNN, POLR1F, POLR1H, POMC, POMP, POU2F1, PPFIA1, PPIG, PPIL4, PPIP5K2, PPM1B, PPP1R10, PPP1R12A, PPP1R14B, PPP1R15A, PPP1R16B, PPP1R18, PPP1R35, PPP2R2A, PPP2R5A, PPP2R5C, PPP3CA, PPP3R1, PPP4R2, PPP6R1, PPP6R3, PRAG1, PRDM15, PRDM2, PRDX1, PRDX5, PREX1, PRKACB, PRKAG2, PRKCB, PRKCE, PRKDC, PRKX, PRMT1, PRMT2IP, PRP4K, PRPF40A, PRR5L, PRRC2B, PRSS57, PRXL2A, PSD3, PSMA6, PSMA7, PSMB4, PSMB7, PSMC5, PSMD8, PSME3IP1, PSME4, PSTPIP2, PTBP2, PTDSS1, PTEN, PTGER4, PTGES3, PTH2, PTK2, PTK2B, PTMA, PTPN11, PTPN12, PTPN6, PTPN7, PTPRC, PTPRE, PTS, PTTG1, PTTG1IP, PUM1, PUM2, PURB, PXK, PYGL, PYHIN1, QARS1, QKI, QPRT, QTMAN, R3HCC1L, RAB10, RAB13, RAB21, RAB27A, RAB2A, RAB34, RAB37, RAB3GAP1, RAB6A, RAB7A, RAB7B, RAB8A, RAB8B, RABGAP1, RABGAP1L, RABGEF1, RAC2, RACK1, RALGAPA2, RAMP1, RAN, RANBP1, RANBP9, RAP1A, RAP1B, RAP1GDS1, RAPGEF1, RAPGEF2, RASA2, RASD1, RASGEF1B, RASGRP2, RASSF1, RB1, RB1CC1, RBBP4, RBIS, RBM14-RBM4, RBM22, RBM27, RBM28, RBM33, RBM38, RBM39, RBM47, RBMS3, RC3H1, RCAN1, RCOR1, RCOR3, RCSD1, RECK, RELCH, RELL1, RERE, REST, REV3L, RFC1, RFC2, RFLNB, RFTN1, RFX7, RGL1, RGL4, RGS1, RGS12, RGS16, RHEB, RHOB, RHOBTB3, RHOQ, RICTOR, RIF1, RILPL2, RIMKLB, RIN3, RIPK1, RIPK2, RLF, RNASEH2C, RNF111, RNF130, RNF216, RNF24, RNF38, RNMT, RO60, ROCK1, ROCK2, RPL10A, RPL13, RPL13A, RPL15, RPL17-C18orf32, RPL23, RPL23A, RPL27A, RPL3, RPL36A-HNRNPH2, RPL5, RPL9, RPN1, RPRD1B, RPS10, RPS10-NUDT3, RPS11, RPS16, RPS2, RPS20, RPS4Y1, RPS5, RPS6KA3, RPS6KB1, RPS9, RPSA, RRBP1, RREB1, RRM2, RSBN1, RSBN1L, RSRC1, RSRC2, RTF1, RTF2, RTN3, RTN4, RUNX1, RUNX2, RYBP, S100A12, S100A13, S100A16, S100Z, S1PR4, SAFB, SAP18, SAP30, SASH3, SAT1, SBF2, SCAF11, SCAF8, SCAMP2, SCCPDH, SCFD1, SCMH1, SCN3A, SCPEP1, SDCBP, SDHA, SEC14L1, SEC24B, SEC63, SECISBP2L, SENP6, SEPHS2, SEPTIN2, SEPTIN6, SEPTIN7, SEPTIN9, SERBP1, SERPINB1, SERPINE1, SERTAD2, SESN1, SESTD1, SET, SETBP1, SETD2, SETD3, SETD5, SETD7, SF3B1, SF3B3, SFMBT2, SFPQ, SFSWAP, SH2B3, SH3KBP1, SH3RF1, SH3RF3, SHFL, SHOC2, SIK3, SINHCAF, SIPA1L1, SIPA1L2, SKA3, SKI, SKIL, SLA, SLBP, SLC12A2, SLC12A6, SLC15A4, SLC16A3, SLC17A9, SLC25A29, SLC25A36, SLC25A5, SLC2A3, SLC35E1, SLC35E3, SLC35F1, SLC38A1, SLC38A2, SLC39A3, SLC3A2, SLC40A1, SLC4A7, SLC66A2, SLC7A5, SLC9A7, SLC9A9, SLIT2, SLK, SLMAP, SLTM, SLU7, SMAD2, SMAD3, SMAD4, SMAP2, SMARCA2, SMARCC1, SMC3, SMC4, SMC5, SMC6, SMCHD1, SMIM24, SMIM3, SMURF1, SMURF2, SMYD3, SNAI1, SND1, SNED1, SNORC, SNRK, SNRPB, SNRPE, SNW1, SNX2, SNX29, SNX6, SNX9, SOCS2, SOD2, SOS1, SOS2, SOX4, SPAG9, SPART, SPATC1L, SPCS2, SPEN, SPI1, SPIDR, SPIN1, SPINK2, SPNS3, SPPL3, SPRED2, SPRY1, SPRY2, SPTBN1, SPTLC2, SRGAP2, SRI, SRP9, SRPK1, SRRM1, SRRM2, SRSF10, SRSF11, SRSF2, SRSF3, SRSF5, SRSF7, SRSF9, SSBP1, SSBP2, SSH2, ST18, STAG1, STAG2, STAG3, STAM, STARD13, STARD3NL, STAT3, STAT5A, STAT5B, STING1, STIP1, STK10, STK17B, STK24, STK26, STK3, STK32B, STK38L, STK39, STMN1, STRBP, STT3B, STXBP3, STXBP5, SUCLG1, SUCLG2, SUCNR1, SUCO, SUGT1, SUPT16H, SUSD3, SUZ12, SVOPL, SWAP70, SYF2, SYNC, SYNCRIP, SYNGR1, SYPL1, SYT1, SYTL3, TAB2, TAF10, TAF13, TAF1D, TAGLN2, TALDO1, TAMALIN, TAOK3, TAPT1, TARS1, TASL, TASOR, TASOR2, TBC1D14, TBC1D15, TBC1D16, TBC1D5, TBL1XR1, TBXAS1, TCF12, TCF3, TCF4, TCF7L2, TCL1A, TCP1, TEC, TENT2, TENT4B, TENT5A, TERF2, TESC, TESPA1, TET2, TEX14, TEX30, TFDP2, TGFB1, TGFBR2, TGFBR3, THOC2, THOC7, THSD7A, TIMP2, TK1, TKT, TLE1, TLE4, TLE5, TLK1, TLK2, TM7SF3, TM9SF2, TM9SF3, TMED8, TMEM106B, TMEM131, TMEM156, TMEM87A, TMOD3, TMPO, TNF, TNFRSF10D, TNFRSF1A, TNFRSF21, TNKS, TNRC18, TNRC6A, TNRC6B, TNS3, TOMM20, TOMM6, TOP1, TOP2B, TOPORS, TP53INP1, TPD52, TPD52L2, TPM4, TPR, TPT1, TRA2B, TRAK1, TRAPPC10, TRIM24, TRIM27, TRIM28, TRIM33, TRIM38, TRIO, TRIP12, TSC22D2, TSC22D3, TSEN54, TSNAX, TSPAN13, TSPAN14, TSPAN2, TSPAN3, TSPAN33, TSPYL2, TTC3, TTF1, TUBA1B, TUBA4A, TUBB4B, TUG1, TUT4, TXNIP, TXNRD1, TYMS, U2AF1, UBA6, UBAC2, UBALD2, UBASH3B, UBC, UBE2A, UBE2E1, UBE2E2, UBE2F, UBE2H, UBE2I, UBE2K, UBE2L3, UBE2M, UBE2R2, UBE2S, UBE2T, UBE3A, UBL3, UBR5, UBTF, UBXN4, UHRF1, UHRF2, UMODL1, UPF3B, URI1, USP10, USP12, USP15, USP16, USP20, USP24, USP3, USP34, USP7, USP9X, USPL1, UTRN, UTY, VAMP8, VAPA, VASP, VAT1L, VAV3, VDAC1, VEZT, VMP1, VPREB1, VPREB3, VPS13C, VPS35, VSIG10, WAC, WAPL, WASF2, WASHC4, WDFY2, WDFY3, WDFY4, WDR26, WDR41, WDR45B, WIPI2, WNK1, WRNIP1, WTAP, XAGE1A, XBP1, XPO1, XRCC5, XRN1, YARS1, YBX3, YES1, YPEL2, YPEL3, YPEL5, YRDC, YTHDC1, YWHAG, YWHAH, YWHAQ, YWHAZ, YY1, ZBED3, ZBTB16, ZBTB43, ZC3H12C, ZC3HAV1, ZCCHC7, ZDHHC2, ZDHHC20, ZEB1, ZEB2, ZFAND3, ZFAND6, ZFC3H1, ZFHX3, ZFP36L1, ZFY, ZHX3, ZKSCAN1, ZMIZ1, ZMYM2, ZMYM4, ZMYND8, ZNF148, ZNF22, ZNF326, ZNF385D, ZNF394, ZNF407, ZNF445, ZNF609, ZNF638, ZNF644, ZNF652, ZNF704, ZNF787, ZNF791, ZNF92, ZNRD2, ZNRF1, ZNRF2, ZSWIM6

Column: 13073_2023_1241_MOESM1_ESM.xlsx-Table_S4-biomarkers-Unnamed_8
Genes (424): ABRACL, ACTG1, ACTN4, ACTR2, ACTR3, ADGRE5, AIF1, AKAP13, AKAP9, ALDOA, AMD1, ANKRD11, ANKRD12, ANKRD28, ANP32A, APEX1, ARGLU1, ARID1B, ARID4B, ARMH1, ARPC3, ARPC4, ARPC5, ARPC5L, ATF4, ATP1B3, ATP5F1B, ATP5PF, ATP5PO, AUTS2, BCAP31, BCL11A, BCLAF1, BPTF, BRI3, BTG1, BTG2, BZW1, C1QBP, CALCOCO2, CALM1, CALM2, CALR, CANX, CAPG, CARHSP1, CBX4, CCND3, CCNL1, CCT6A, CCT8, CD164, CD47, CD69, CD7, CD79A, CD79B, CD81, CD82, CD9, CDC42, CDK6, CDKN2D, CDV3, CELF2, CHD9, CHST11, CITED2, CLEC2B, CLIC1, CNOT2, COMT, CORO1A, CUX1, CXCR4, DBI, DDAH2, DDIT4, DDOST, DDT, DDX17, DDX21, DDX3X, DDX5, DEK, DNAJA1, DNAJB6, DOCK8, DUT, DYNLL1, EBF1, EEF1B2, EEF2, EIF1, EIF1AX, EIF3D, EIF3E, EIF3I, EIF3M, EIF4A1, EIF4H, EIF5, ELF1, ENSA, ESYT2, ETS2, ETV6, EZR, FAM133B, FLT3, FOXN3, FUS, GADD45B, GALNT2, GLRX, GLS, GLUL, GMFG, GNA15, GNAI2, GNAI3, GNAQ, GNAS, GNB1, GPX1, GSTP1, H1-10, H1-2, H1-3, H2AZ1, H3-3A, H3-3B, H4C3, HADHA, HBEGF, HINT1, HLA-DPA1, HLA-DPB1, HLA-DRA, HMGA1, HMGB1, HMGB2, HNRNPA3, HNRNPAB, HNRNPC, HNRNPD, HNRNPF, HNRNPH3, HNRNPM, HNRNPR, HP1BP3, HSD17B11, HSH2D, HSP90AA1, HSP90AB1, HSPB1, HSPD1, ICAM3, ID2, IDI1, IER2, IFI16, IGFBP7, IKZF1, IQGAP1, IQGAP2, IRF2BP2, IRS2, ITGA4, ITM2A, JARID2, JMJD1C, JPT1, JUND, KIF5B, KLF13, KLF2, KLF6, KMT2C, KMT2E, KRT10, KTN1, LAPTM4A, LAPTM5, LAT2, LGALS1, LMO2, LRRFIP1, LSM4, LSM7, LSP1, LUC7L3, LYL1, MACF1, MACROH2A1, MAP1LC3B, MAP2K2, MAX, MAZ, MDM4, MED10, MED13L, MEF2A, MEF2C, MIDN, MIS18BP1, MPG, MRPL57, MSN, MT-ATP6, MT-CO1, MT-CO3, MT-CYB, MT-ND1, MT-ND4, MTPN, MYCBP2, MYH9, MYL12B, NACA, NAP1L1, NASP, NCOA4, NCOR1, NDUFB8, NDUFC2, NIPBL, NOL7, NPM1, NR3C1, NRIP1, NSA2, NUCB2, NUCKS1, NUCLEOLIN, NUDC, NUFIP2, ODC1, OSBPL8, PA2G4, PAIP2, PAN3, PARK7, PARP1, PAX5, PCM1, PDIA6, PDLIM1, PEBP1, PGK1, PHB1, PHIP, PIK3R1, PIM3, PLAC8, PLIN2, PLP2, PMAIP1, PNISR, PNN, POMP, PPIG, PPP1R12A, PPP1R14B, PPP1R15A, PPP2R5C, PRDX1, PRDX5, PRKCB, PRMT1, PRPF40A, PRSS57, PSMA7, PSMB7, PSMC5, PSMD8, PTEN, PTGES3, PTMA, PTPN6, PTPRC, PTPRE, PTTG1IP, RAB2A, RAB7A, RAC2, RACK1, RAN, RANBP1, RAP1B, RASGRP2, RB1CC1, RBBP4, RBM38, RBM39, RCSD1, RHOB, RILPL2, RNASEH2C, RNF130, ROCK1, RPL10A, RPL13, RPL13A, RPL15, RPL23, RPL23A, RPL27A, RPL3, RPL5, RPL9, RPS10, RPS11, RPS16, RPS2, RPS20, RPS4Y1, RPS5, RPS9, RPSA, RSRC2, RTF1, RTN3, RTN4, RUNX1, SAP18, SAT1, SCAF11, SERBP1, SERPINB1, SET, SF3B1, SFPQ, SH3KBP1, SLBP, SLC25A5, SLC38A2, SLTM, SMAP2, SMARCC1, SMCHD1, SMIM3, SNRPB, SNRPE, SNX2, SOCS2, SOD2, SOX4, SPCS2, SPI1, SPINK2, SPTBN1, SRP9, SRRM1, SRRM2, SRSF10, SRSF11, SRSF2, SRSF3, SRSF5, SRSF7, SRSF9, SSBP1, SSBP2, SSH2, STAT3, STK17B, STMN1, STT3B, SYF2, SYNCRIP, SYNGR1, TAF10, TAF1D, TAGLN2, TALDO1, TCF4, TCL1A, TCP1, TFDP2, TGFB1, TKT, TLE4, TOMM20, TOP1, TOP2B, TPM4, TPR, TPT1, TRA2B, TSC22D3, TTC3, TUBA1B, TUBB4B, TXNIP, UBALD2, UBASH3B, UBC, UBE2I, UBE2L3, UBE2M, UBE2S, UBXN4, USP15, UTRN, VAMP8, VAPA, VAV3, VDAC1, VPREB1, WAC, WASF2, WTAP, XBP1, XRCC5, YBX3, YPEL3, YPEL5, YWHAQ, YWHAZ, YY1, ZCCHC7, ZEB2, ZFP36L1

Column: 13073_2023_1241_MOESM1_ESM.xlsx-Table_S4-biomarkers-Unnamed_11
Genes (157): ABRACL, ACTN4, ACTR3, ADGRE5, AKAP13, AKAP9, ANKRD11, ANKRD12, ARID1B, ARID4B, ARPC5L, AUTS2, BCAP31, BCLAF1, BPTF, BRI3, BTG2, BZW1, CALCOCO2, CBX4, CD81, CDV3, CHD9, CHST11, CITED2, CNOT2, COMT, CUX1, DDOST, DDX17, DDX3X, DOCK8, EIF1AX, EIF4A1, EIF4H, EIF5, ENSA, ESYT2, ETS2, ETV6, FAM133B, FLT3, FOXN3, GALNT2, GLS, GNA15, GNAI3, GNAQ, GNB1, H3-3A, HADHA, HBEGF, HP1BP3, HSH2D, IDI1, IFI16, IKZF1, IQGAP2, IRS2, ITGA4, ITM2A, JARID2, JMJD1C, JPT1, KIF5B, KLF13, KMT2C, KRT10, KTN1, LMO2, LUC7L3, LYL1, MACF1, MAP2K2, MAZ, MED10, MED13L, MEF2A, MIDN, MIS18BP1, MPG, MRPL57, MTPN, MYCBP2, MYH9, NCOR1, NIPBL, NOL7, NR3C1, NRIP1, NSA2, NUFIP2, OSBPL8, PAN3, PAX5, PCM1, PHIP, PIM3, PLIN2, PMAIP1, PPIG, PPP1R12A, PRKCB, PRMT1, PRPF40A, PSMC5, PSMD8, PTEN, PTPN6, PTTG1IP, RAB2A, RAB7A, RB1CC1, RBM38, RILPL2, RNASEH2C, ROCK1, RSRC2, RTF1, RTN3, RUNX1, SCAF11, SF3B1, SH3KBP1, SLC38A2, SLTM, SMAP2, SMARCC1, SMIM3, SNX2, SPTBN1, SRRM2, SSH2, STAT3, STT3B, SYNCRIP, TAF10, TAF1D, TFDP2, TLE4, TOP1, TPR, TTC3, UBALD2, UBASH3B, UBE2L3, UBE2M, UBE2S, UBXN4, USP15, UTRN, VAV3, WAC, WASF2, WTAP, YPEL3, YY1

Column: 13073_2023_1241_MOESM1_ESM.xlsx-Table_S4-biomarkers-Unnamed_14
Genes (42): ACTN4, AUTS2, CALCOCO2, CBX4, CD81, CDV3, CHST11, CNOT2, DOCK8, EIF4A1, ESYT2, GALNT2, GLS, HBEGF, KLF13, KMT2C, LMO2, MAP2K2, MEF2A, NIPBL, NR3C1, NUFIP2, PAX5, PIM3, PLIN2, PPP1R12A, PTEN, PTTG1IP, RB1CC1, RBM38, SMAP2, SMIM3, SPTBN1, SSH2, TAF10, UBALD2, UBASH3B, UBE2M, UBE2S, UTRN, VAV3, YPEL3

Column: 13073_2023_1241_MOESM1_ESM.xlsx-Table_S4-biomarkers-Unnamed_17
Genes (9): CD81, CDV3, CHST11, EIF4A1, GLS, MAP2K2, NUFIP2, PPP1R12A, UBE2S

Column: 13073_2023_1241_MOESM1_ESM.xlsx-TableS6-subpopulation-Unnamed_1
Genes (39): CD34, CD3D, CD3E, CD7, CDK6, CEBPD, CFD, COTL1, CST3, FCER1G, FCN1, GYPC, HNRNPA1, HSP90AB1, IFI30, IFITM1, ITM2A, LDHB, LTB, LYZ, MNDA, NAMPT, NPM1, NUCB2, PRSS57, RPLP0, S100A11, S100A12, S100A4, S100A6, S100A8, S100A9, SAT1, SPINK2, STMN1, TSPO, TUBB, TYMP, TYROBP

Column: 13073_2023_1241_MOESM1_ESM.xlsx-TableS6-subpopulation-Unnamed_11
Genes (40): AKAP12, BACH2, CD24, CD69, CD74, CD79A, CD79B, CEBPD, CFD, COTL1, CST3, CXCR4, DNTT, FCER1G, FCN1, FTH1, FTL, IFI30, IGLL1, ISG20, LTB, LYZ, MME, MZB1, NAMPT, PPP1R14B, S100A11, S100A12, S100A4, S100A6, S100A8, S100A9, SERPINA1, STMN1, TCF4, TCL1A, TYMP, TYROBP, VPREB1, VPREB3

Column: 13073_2023_1241_MOESM1_ESM.xlsx-Table_S7-mpal_healthy-Unnamed_5
Genes (182): ACSL1, ACTG1, ACY3, ADA, AHR, AIF1, AKR1C3, ANGPT1, ANGPT2, ANKRD28, ANPEP, APEX1, ATP8B4, BAALC, BEX3, C3AR1, CALR, CASP3, CCNA1, CCT2, CD34, CD38, CD82, CD84, CD9, CD99, CDA, CDCA7, CDK6, CDKN2A, CEBPA, CLEC11A, CLEC12A, COL23A1, COX5A, CPA3, CSGALNACT1, CSRP2, CTSD, DCTPP1, DDAH2, DEPTOR, DLK1, EBPL, EGFL7, EGR1, EIF3A, EMID1, EMP1, ENO1, ERG, ETV6, FCGR3B, FLT3, FNDC3B, G0S2, GAPDH, GATA2, GCA, GFI1B, GLIPR1, GLUL, GSN, GSTP1, GTSF1, HACD1, HGF, HMGA1, HMGB1, HNRNPA1, HPGDS, HPSE2, HSP90AA1, HSP90AB1, HSPA1A, HSPA1B, HSPD1, IFIT2, IFITM2, IGF2BP2, IGFBP7, IGLL1, IKZF2, IMPDH2, ITGA6, ITM2A, JPT1, KIT, KYNU, LAT2, LDHA, LDHB, LGALS1, LMO2, LST1, LTC4S, MAN1A1, MAT2A, MED12L, MEST, MGLL, MGST1, MIF, MMP9, MNDA, MSI2, MYB, MYC, MYCN, MYO18B, NDST3, NEGR1, NFE2, NME4, NPM1, NPW, NREP, NT5E, NUCB2, P2RX5, PADI4, PAICS, PDLIM1, PDZD8, PECAM1, PGAM1, PLAC8, PLEK, PPIA, PROK2, PRSS57, PSMA6, PYGL, RAB32, RAB7B, RAMP1, RNASEH2B, RNF130, RPL22L1, RPL37A, RPLP0, RPS2, S100A11, S100A12, S100A8, S100A9, SCCPDH, SERPINB1, SET, SLC39A3, SMIM24, SMIM3, SMYD3, SNRPE, SOX4, SPI1, SPINK2, SPN, SPNS3, SPRY2, SSBP2, ST18, STMN1, SUCNR1, TAGLN2, TCP1, TENT5A, TESC, TFPI, TIMM13, TKT, TM7SF3, TNFAIP6, TRH, TSPAN7, TUBA1C, VAT1, VWF, XBP1, YBX1, YWHAH, ZNF385D

Column: 13073_2023_1241_MOESM1_ESM.xlsx-Table_S8-mpal_healthy_common-Unnamed_5
Genes (70): ACTG1, ADA, ANKRD28, APEX1, BAALC, CALR, CCT2, CD34, CD38, CD9, CD99, CDCA7, CDK6, CLEC11A, COX5A, DCTPP1, DDAH2, EBPL, EGFL7, EIF3A, EMP1, ENO1, ERG, ETV6, FLT3, GAPDH, GLUL, HMGA1, HMGB1, HNRNPA1, HSP90AA1, HSP90AB1, HSPA1A, HSPD1, IGFBP7, IGLL1, IMPDH2, LAT2, LDHA, LDHB, MAN1A1, MAT2A, MIF, MSI2, MYB, NEGR1, NPM1, NREP, NUCB2, PAICS, PDLIM1, PPIA, PRSS57, PSMA6, RNASEH2B, RPLP0, SCCPDH, SET, SMIM24, SMIM3, SMYD3, SOX4, SPINK2, SSBP2, STMN1, TCP1, TIMM13, TM7SF3, XBP1, YWHAH
